Paper: PMC12271188
Source: Rummagene, which extracts columns of genes from supplementary tables. Genes are given as human symbols even where the study used another organism, and not in the table's order.

Column: fmed-12-1605024.nxml-Table_4-Drug
Genes (15): RAC1, TNF, PTGS2, PIK3CG, ROCK1, NR2F2, HTR5A, ADORA1, PDE3A, LCN2, CA4, CXCL8, IL1B, JAK1, MPO

Column: Table_2.XLSX-CTD-SLC22A6
Genes (15): CALB1, LCN2, CYP2C9, CST3, ABCB4, SLC22A8, SPP1, AGT, B2M, ACTA2, ABCC4, CMA1, HAVCR1, TGFB1, MMUT

Column: Table_2.XLSX-targetnet-ADA
Genes (65): KDR, IMPDH2, ALPL, DYRK1A, SLC29A1, ADORA3, CSNK2A1, CLK1, AHR, HTR4, HCK, AKT3, GRM4, RORA, JAK1, ADORA2A, RPS6KB1, FLT3, TEK, CYP1A2, FYN, FDPS, CTDSP1, EGFR, CYP2C19, ABL1, HTR1E, NOS3, GALR3, CDK7, SIRT2, NR2E3, CA5B, FLT4, LCK, NR2F2, SIRT1, P2RY2, PNP, PIK3CG, DUSP3, ADORA2B, CASP9, HTR5A, HSP90AB1, P2RY1, CYP2C9, NOS1, ZAP70, CA5A, DRD5, HRH2, ACHE, SRC, TLR9, RAC1, ADK, BCL2A1, RET, DNMT1, ADORA1, EGLN1, PDE3A, ADRA2C, S1PR2

Column: Table_2.XLSX-total-ICAM1
Genes (82): FDPS, RET, CST3, SRC, AKT3, CASP9, SLC22A8, PIK3CG, FLT4, EGLN1, LCK, TERT, CYP2C9, HCK, GRM4, EGFR, TLR9, CTDSP1, B2M, HTR1E, HAVCR1, HTR5A, ADRA2C, P2RY2, PNP, NOS1, ADORA1, NR2F2, SLC22A6, CYP2C19, BCL2A1, HSP90AB1, GALR3, RORA, DNMT1, LCN2, PDE3A, ABL1, RAC1, HRH2, ABCC4, IMPDH2, P2RY1, ADORA3, ZAP70, CA5B, JAK1, NR2E3, S1PR2, CALB1, DYRK1A, SIRT1, CLK1, CYP1A2, CA5A, CDK7, RPS6KB1, ABCB4, AGT, TEK, FLT3, ADK, SLC29A1, CMA1, ADORA2A, CSNK2A1, AHR, HTR4, SPP1, ALPL, DRD5, MMUT, ADA, KDR, ADORA2B, TGFB1, SIRT2, ACTA2, ACHE, NOS3, DUSP3, FYN

Column: Table_3.XLSX-CTD-RELA
Genes (46): PTGS2, IRF4, EIF2S1, CAT, NFKBIA, MPO, HMOX1, MAPK8, LONP1, HSD11B1, ABCB4, CDKN1A, USP18, CCL20, EDN1, SLC22A8, GJC2, LIPE, BNIP3L, PRKN, TP53, CASP3, MT-CO2, NR3C1, NOS3, CYP2E1, PPARG, DDX3Y, CASP9, CYP2C9, ACACB, LPIN1, SLC22A6, NT5M, KLF15, NT5E, KDM5D, CXCL8, SIRT3, IL1B, TNF, PARP1, NOS2, FGB, HSPD1, HAVCR1

Column: Table_3.XLSX-targetnet-ADA
Genes (65): SIRT1, ADORA1, HTR1E, SLC29A1, FDPS, CYP3A4, DYRK1A, NR2F2, RAC1, P2RY2, HTR4, RORA, APOBEC3A, CLK1, GPR35, ROCK1, FYN, PTPRC, FLT3, CYP2C19, ALPL, GRM4, AHR, HSP90AB1, ADORA2A, PNP, LCK, KDR, IMPDH2, DNMT1, ANPEP, CA4, ADK, CA5B, SRC, GALR3, S1PR2, CCNE2, ADRA2C, CSNK2A1, P2RY1, CDK7, TLR9, CTDSP1, NR2E3, CYP17A1, TEK, AKT3, ADORA3, DHFR2, JAK1, S1PR5, ABL1, RET, NOS2, SIRT2, BCL2A1, PDE4B, CA5A, HCK, FLT4, CASP9, RPS6KB1, DUSP3, GRIA2

Column: Table_3.XLSX-total-RELA
Genes (112): ANPEP, CLK1, NR3C1, RORA, FDPS, PRKN, ADK, P2RY1, HMOX1, SIRT3, TCEAL7, ADORA1, CA4, DYRK1A, SRC, JAK1, MT-CO2, CYP2E1, PTGS2, RET, CA5A, EIF2S1, DDX3Y, AHR, S1PR5, HTR1E, ADORA3, BCL2A1, P2RY2, NOS3, SIRT1, FGB, MPO, IMPDH2, TERT, SLC22A8, LCK, RAC1, NFKBIA, NOS2, KDR, FLT3, CTDSP1, S1PR2, CASP3, TLR9, DUSP3, ABCB4, MAPK8, ACACB, SLC29A1, NT5M, LPIN1, DNMT1, IL1B, NR2F2, CXCL8, USP18, NR2E3, FYN, DHFR2, BNIP3L, LIPE, KLF15, ADORA2A, HTR4, GALR3, PNP, CYP17A1, TP53, ROCK1, CCL20, AKT3, TEK, SLC22A6, CSNK2A1, EDN1, PPARG, RPS6KB1, CYP3A4, ALPL, CDK7, GPR35, SIRT2, PDE4B, HAVCR1, ADRA2C, TNF, HCK, NT5E, CDKN1A, CCNE2, APOBEC3A, ADA, CAT, HSPD1, GRIA2, HSD11B1, PTPRC, FLT4, GJC2, CYP2C19, ABL1, LONP1, CASP9, KDM5D, CYP2C9, GRM4, CA5B, PARP1, HSP90AB1, IRF4
